Source: Rummagene, which extracts columns of genes from supplementary tables. Genes are given as human symbols even where the study used another organism, and not in the table's order.

Genes (6): CELF1, CETN2, FEN1, INCENP, PLCB3, PRPF19
Column: v1.xml-Table_1-Gene_name

Paper: PMC8215682
